Source: Rummagene, which extracts columns of genes from supplementary tables. Genes are given as human symbols even where the study used another organism, and not in the table's order.

Genes (29): IL4 IFNA1 HLA-DRA IL5 CSF1 IL6 HLA-DRB1 IL3 CD4 IFNG HLA-DRB4 HLA-DRB3 IL10 TGFB3 IFNB1 IL2 TGFB2 HLA-DRB5 IL1A IL11 PDGFA CXCL8 IL15 CSF3 IL13 CSF2 IL7 TGFB1 TNF
Column: Data_Sheet_3.CSV--BIOCARTA_INFLAM_PATHWAY
Caption: Click here for additional data file

Genes (29): SRC MFN1 PRKN UBB RPS27A MAP1LC3B TOMM7 SQSTM1 PGAM5 TOMM6 CSNK2B CSNK2A1 TOMM22 CSNK2A2 UBC TOMM5 TOMM70 VDAC1 UBA52 MTERF3 MAP1LC3A ULK1 FUNDC1 TOMM20 PINK1 MFN2 ATG12 TOMM40 ATG5
Column: Data_Sheet_4.CSV--REACTOME_MITOPHAGY
Caption: Click here for additional data file

Paper: PMC10352499
